Paper: PMC10082136
Source: Rummagene, which extracts columns of genes from supplementary tables. Genes are given as human symbols even where the study used another organism, and not in the table's order.

Column: v1.xml-Table_1-Unifiednomenclature
Genes (50): NR2F2, ARNT, NR1D1, NR1H2, PPARA, HNF4A, RORA, NR4A1, NR3C2, THRB, ESRRB, NR1I3, HNF4G, AR, NR0B1, NR5A2, PPARD, NR2E3, THRA, RORB, AHR, RXRA, NR1H4, NR4A3, NR2F6, NR2E1, RARG, ESRRG, NR1H3, RARA, ESRRA, NR2C1, NR5A1, NR1D2, RORC, NR6A1, NR1I2, PGR, VDR, PPARG, ESR2, NR0B2, RARB, RXRB, NR2C2, RXRG, NR4A2, NR3C1, ESR1, NR2F1
